Paper: PMC5617478
Source: Rummagene, which extracts columns of genes from supplementary tables. Genes are given as human symbols even where the study used another organism, and not in the table's order.

Column: oncotarget-08-61958.nxml--Gene
Caption: 72°C 20 s, for 40 cycles. Swine mRNA specific primers are listed in Table **1**  Primers used for RT-PCR amplificationIRF3NFκBIRF7MyD88TRAF6IL-6TBK1IFNαTLR4GAPDH
Genes (7): GAPDH IRF7 TRAF6 IRF3 TBK1 IL6 TLR4
